Paper: PMC8165771
Source: Rummagene, which extracts columns of genes from supplementary tables. Genes are given as human symbols even where the study used another organism, and not in the table's order.

Column: 13073_2021_898_MOESM3_ESM.xlsx-SuppTable1-Hugo_Symbol
Caption: low tumor fraction in cfDNA, (2) clonality of the mutations in the corresponding tumor, (**3**)  Additional file 3: Table S2. Summary of the mutations found in the tumor and plasma of the 118 patients
Genes (290): ABRAXAS1, ACVR1, ALK, ALOX12B, AMER1, ANKRD11, APC, AR, ARAF, ARID1A, ARID1B, ARID2, ARID5B, ASXL1, ASXL2, ATM, ATR, ATRX, AXIN1, AXIN2, AXL, B2M, BAP1, BARD1, BBC3, BCL10, BCL2L11, BCOR, BIRC3, BMPR1A, BRAF, BRCA1, BRCA2, BRD4, BRIP1, BTK, CALR, CARD11, CASP8, CBL, CCND1, CD274, CD79A, CDC73, CDK12, CDK4, CDK6, CDKN1A, CDKN1B, CDKN2C, CEBPA, CHEK2, CIC, COP1, CREBBP, CSF1R, CTCF, CTLA4, CTNNB1, DAXX, DCUN1D1, DDR2, DICER1, DNAJB1, DNMT1, DNMT3A, DNMT3B, DOT1L, E2F3, EED, EGFL7, EGFR, EIF4E, EP300, EPHA3, EPHA7, EPHB1, ERBB2, ERBB3, ERBB4, ERCC2, ERRFI1, ESR1, ETV6, EZH2, FANCA, FANCC, FAT1, FBXW7, FGF19, FGF3, FGFR3, FH, FLT1, FLT4, FOXA1, FOXP1, FUBP1, FYN, GATA1, GATA3, GLI1, GNAS, GPS2, GRIN2A, GSK3B, H1-2, H2BC5, H3C1, H3C11, H3C13, H3C2, H3C3, H3C7, HGF, HNF1A, IDH1, IDH2, IFNGR1, IGF1, IGF1R, IKBKE, IKZF1, IL7R, INHBA, INPP4A, INPP4B, INSR, IRF4, IRS1, IRS2, JAK1, JAK2, JAK3, KDM5A, KDM5C, KDM6A, KDR, KIT, KLF4, KMT2A, KMT2C, KMT2D, KRAS, LATS1, LATS2, MAP2K4, MAP3K1, MAP3K13, MAPK1, MAPK3, MAX, MCL1, MDC1, MED12, MEF2B, MET, MGA, MITF, MLH1, MPL, MRE11, MSH2, MSH6, MST1, MST1R, MTOR, MUTYH, MYC, MYD88, MYOD1, NCOA3, NCOR1, NF1, NF2, NFE2L2, NFKBIA, NKX2-1, NOTCH1, NOTCH2, NOTCH3, NOTCH4, NSD1, NTRK1, NTRK2, NTRK3, NUP93, PAK5, PALB2, PAX5, PBRM1, PDCD1, PDGFRA, PDGFRB, PGR, PIK3C2G, PIK3CA, PIK3CB, PIK3CD, PIK3CG, PIK3R1, PIK3R2, PIK3R3, PLCG2, PLK2, PMS1, POLD1, POLE, PPM1D, PPP2R1A, PPP6C, PRDM1, PTCH1, PTEN, PTPN11, PTPRD, PTPRT, RAC1, RAD21, RAD50, RAD51, RAD51C, RAD52, RAF1, RASA1, RB1, RBM10, RECQL4, REL, RET, RHOA, RICTOR, RIT1, RNF43, ROS1, RPS6KA4, RPS6KB2, RPTOR, RUNX1, RYBP, SETD2, SF3B1, SH2B3, SH2D1A, SHQ1, SLX4, SMAD2, SMAD3, SMAD4, SMARCA4, SMARCB1, SMARCD1, SMO, SOCS1, SOX17, SOX2, SPEN, SPOP, SRC, SRSF2, STAG2, STAT3, STAT5B, STK40, SUFU, TCF3, TCF7L2, TENT5C, TERT, TET1, TET2, TGFBR2, TMPRSS2, TNFAIP3, TNFRSF14, TOP1, TP53, TP63, TRAF7, TSC1, TSC2, U2AF1, VHL, VTCN1, WT1, XPO1, XRCC2, YAP1, YES1, ZFHX3

Column: 13073_2021_898_MOESM4_ESM.xlsx-maf_oncokb_access-Gene
Caption: Of the **4**  Additional file 4: Table S3. Summary of the mutations identified in cfDNA with z-scores <5 using MSK-ACCESS
Genes (12): APC, ESR1, FOXA1, GATA3, KDM6A, KRAS, MSH6, PIK3CA, SF3B1, TERT, TP53, TSC1
